Paper: PMC7656499
Gene lists read by software from the paper's tables and supplementary files (Rummagene). Names were converted to human gene symbols, whatever the organism studied; row order is not kept.

Column: 12967_2020_2595_MOESM1_ESM.docx-0-Antigen
Caption: **1**  Additional file 1. Additional figures and tables
Genes (17): MRC1, SELL, CD69, CD14, CD4, IL10, CD8A, NCAM1, PTPRC, CD24, SIGLEC1, IFNA1, CEACAM8, IL7R, CD40LG, IL3RA, CCR7
